Gene lists read by software from the paper's tables and supplementary files (Rummagene). Names were converted to human gene symbols, whatever the organism studied; row order is not kept.

Genes (5): CXCL10 IL10 CXCL12 CXCL11 IL6
Column: 10434_2020_Article_9464.nxml--Unnamed_0
Caption: All these inflammatory cytokines demonstrated an increase in serum concentrations after CKM treatment (Table **4**)  In vitro inflammatory cytokine response to CKMIL-6IL-8IL-10TNF-αCXCL10CXCL11CXCL12

Paper: PMC7784622
